Source: Rummagene, which extracts columns of genes from supplementary tables. Genes are given as human symbols even where the study used another organism, and not in the table's order.

Genes (2163): IPO7, CYC1, RTN3, RANGAP1, LUC7L2, TMEM59, HDHD3, ESYT1, CCDC6, SUMO2, SLC17A5, PACC1, DARS2, COPS8, ATAD3B, MATR3, PCCB, CNP, PNKD, VPS13A, TRIM59, DPY19L1, PET100, AGPAT4, SCPEP1, PDIA6, CCDC22, PHPT1, RRM2, XPNPEP3, GIGYF2, COX6C, SLC7A5, CAPZB, SLC30A7, SLC30A6, RPL11, MTHFD2, FKBP7, TMEM192, TFAM, ALDH18A1, CAPRIN1, RPL15, MICU1, ATP5MF-PTCD1, EI24, HNRNPA1, ACAD9, RPL9, RPL13, OCIAD1, TMEM167A, COQ9, SF3B6, ATPAF1, NUP205, EEF1A2, GPI, TMX3, HACD2, NSDHL, DNAJA3, COX11, SLC25A30, OSBPL9, VAT1, CSTB, MRPS18A, RCN1, ACOT8, MDH1, TOR1B, GNPAT, RPLP1, SCD, SLC25A26, TLN1, PSMB3, MACROH2A1, PSMA3, RPS13, SRRT, ADRM1, RBBP4, PDCD4, ISYNA1, TBL3, FKBP14, GSPT1, MAPRE1, PLIN3, PSME1, IQGAP1, ALDH5A1, TBC1D13, GLO1, PRRC1, PLXNB2, SNRPD2, SEC23IP, HEBP1, MTCH2, PKN2, HSD17B12, CALU, NUP37, ARPC2, PIGS, ECPAS, YARS2, EIF5, MRPS14, KRI1, SRP54, H2AX, ACTA1, NOC3L, BCL2L13, HYOU1, TKT, STT3B, MYL6, GLOD4, ZW10, NSF, FASTKD5, PEX16, COPS3, UBXN4, HSDL1, MTFP1, CHCHD4, RRP7A, TMT1A, SEL1L, IGF2BP1, MFF, RABAC1, MIF, COA7, RBM39, EIF2S2, TMOD3, RBM3, SUB1, PPP3CA, CTH, SDHC, SRSF3, EZR, EIF2S3, NDUFA8, NIP7, NAT14, MARS1, ABCD3, EIF3F, RDH14, COPG1, NAPA, PRDX6, LARP4B, SEC11A, HSP90AB1, PIGO, TMEM230, NUCLEOLIN, PSMC5, TP53, FLNB, NDUFA10, SLC25A46, MAPK14, A2M, HEATR1, SLC25A33, RNPEP, OGA, SLC3A2, NPM3, POP1, SPNS1, SLC25A36, UTP14A, TST, AGK, PSAP, DYNC1I2, ACP1, NCBP1, PPT1, PKMYT1, KCTD12, MTAP, NRDC, RNASET2, AUP1, UQCRC1, FKBP10, AGTRAP, DCTPP1, VAMP7, AMFR, SEPTIN7, VAPA, CBX5, NUS1, AARS2, RPS16, RPL22, NUDT16L1, IPO5, MIMS1, SFXN1, XXYLT1, RRP1, ANP32A, RPL30, TOMM5, CTSD, THOC2, ABHD6, PRC1, NONO, HNRNPK, S100A10, WDR36, MT-CO2, SLC25A13, SIRAL1, DARS1, PIGA, RUVBL2, GFM1, GPAT4, SPTAN1, COX20, TXNRD1, SF3B1, NAA15, LMNB1, CSNK2B, STRAP, KIF11, SSR4, GOLIM4, PSMD10, WARS1, H2BC26, MRPS35, PDP1, OSBPL11, COX7A2, NAP1L1, MARCKS, RPL7A, RPS2, VMP1, RPL27, PDIA3, SSRP1, SARS2, PHB1, MTX1, AIMP2, UQCRH, VCP, THOC7, ATP6V1A, RPL10, HMOX1, NUBP2, DRG1, RAP2B, HSPA13, DPYSL5, HTATSF1, ELP2, EEF1D, TM9SF4, TMEM38B, PSMD1, RPL18, RINT1, SLC1A5, ACTB, SLC25A40, SPC24, SPAG9, RPS26, CXADR, RPL37A, PDCD6IP, PARP1, PON2, HMOX2, KARS1, ECI2, HNRNPA3, RPS18, RPL7L1, PES1, ZNF207, NFXL1, ANXA2, UBE2J1, ATL2, NMT1, RAB18, PLGRKT, PSMB6, GRPEL1, DDOST, SUN1, CADM1, CAMLG, TTC38, HCCS, HAT1, EPDR1, CNDP2, PCMT1, DCTN3, IFT56, HLA-A, FITM2, POM121C, AAMP, FAM162A, PGRMC2, MYH9, ACOT1, DPYSL2, DAZAP1, MAPK3, LMBR1, PAIP2, DDX50, NDUFA5, HPCAL4, PRELID1, PPA2, G6PD, UQCRB, OLA1, TOMM70, EIF3L, NEFM, ATP5ME, PPT2, CEP78, MUL1, EMC3, PISD, POR, RETREG3, ACIN1, COPZ1, RDH11, SMC3, SFXN2, SMIM12, HEXB, LBR, TUBB, TMCO1, RRAS2, MICU2, TSR1, CISD1, DDX20, NAMPT, ACSL3, TMEM14C, TRA2B, CETN2, RARS1, CDC42, IMPDH2, HRNR, PRMT5, APP, APEX1, TPD52, GNAS, PSMD8, KPNA3, STK26, HMGB2, MSN, ARF3, CDKAL1, YTHDC2, PCBP1, RANGRF, POLR2B, LNPEP, DAP3, MTX3, SLC39A1, MAGT1, FAM3C, TIMM29, PPP2R5D, PRKRA, COPS4, RAB14, MMAB, NDUFB8, DDX17, NDUFB4, BOLA2, RBMX, DNAJC7, BSDC1, NEFL, OPA3, LSM6, SLC38A2, SMR3B, SMARCA4, GLA, EEF1G, PSMA4, PUF60, THEM6, SDCBP, RAD23B, ADI1, EMC6, LAGE3, MAT2A, ACOX1, H2AZ2, RHEB, PYGL, CTNND1, PFN2, API5, MAGEB2, PPIB, RPN2, CENPV, HADHA, ARMCX3, ARL6IP5, SRSF11, DDX21, ERMP1, SMARCA5, RHOG, CEBPZ, HSPD1, AHCYL1, HM13, PPME1, PSPC1, SNRPE, HS6ST2, SRP68, MAGOH, ZNF622, SC5D, TPI1, IDH1, TPM3, SLC25A20, DNAAF5, FLAD1, HEXA, SLC25A44, HK1, UNC119B, ELAVL1, SLC33A2, CTSB, PRCP, IPO11, MRPS9, BZW1, ZMPSTE24, DCUN1D5, RPLP2, SMPD1, PFDN1, USP39, TMEM165, MTHFD1L, PDAP1, ANXA11, SH3GLB1, PPP1CA, GPR107, LSM2, SNW1, EIF4A2, PPAN-P2RY11, P3H1, TYSND1, ILF2, RPLP0, PEX3, NT5DC1, CNN3, SNRNP200, UGT8, PRPF6, MLEC, EIF3I, CIRBP, ATP6V1E1, PSMC3, RPL13A, CLIC1, HNRNPUL1, WFS1, B3GAT3, RBM10, TMEM214, RPL8, RPL31, GALNT4, RAB1A, PREP, ATP5PD, NTMT1, ANXA1, CHEK1, EIF3C, LRPPRC, B4GAT1, COX4I1, COX15, GM2A, ASPH, DSG2, ALDOC, SCD5, PREB, PEBP1, IGF2R, ETFDH, RAB5B, RRAGC, ALDH7A1, TM7SF2, TMEM43, PTGR3, ACTR2, DHRS1, SAYSD1, SMU1, MYDGF, ATP5F1A, ABHD10, SUPT6H, LIPA, TUBG1, GGH, NIPSNAP1, CPSF3, COX5B, PSMD2, SLC7A1, PREPL, BCAT2, DHX9, MPDU1, EIF3D, EIF2A, RPS24, KIF23, DNAJB12, CCT7, STT3A, HDAC2, ECSIT, TMX2, RFT1, TBCA, RPS6, CYRIB, GLS, CFL1, GCN1, TAF15, SLC25A4, GJA1, PPP2R2A, EIF4A3, ACADM, LETM1, PLPP6, MCU, ZPR1, GYS1, EPHX2, EIF1AX, NDFIP1, PRPF8, COA3, FBL, APOO, PTGES2, SLC25A16, AKAP1, NUTF2, CRELD1, ELOC, TMEM126B, DCTN1, NDUFS3, PRKCSH, HSD17B4, SAMM50, FAM8A1, SYAP1, SLC27A4, PCBP2, RPS3, SCCPDH, LPGAT1, LPCAT3, APOOL, NAT10, POLRMT, MRPL50, FAM177A1, SLC19A1, ATP6V0A1, MTREX, RALY, RFC3, PUS7, FECH, ABCF2, SNX2, USP7, DDRGK1, SYPL1, AARS1, HMBS, PGM3, TIMM17B, LDHB, CEP55, SGPL1, ECH1, UTP15, SLC25A17, CARS1, ERLIN1, SRSF1, GAR1, NUMA1, TIMM23, CCT5, BROX, RBM8A, NSL1, SPTBN2, PTCD3, NDUFS7, MCM2, RMDN3, RHOA, CCT8, TARS1, TIMM22, HIBCH, ACTN1, HACL2, HNRNPA0, MCM7, MCM3, WAPL, GAK, PGAM1, CKMT1A, DDX18, FH, CEPT1, AP2M1, MAGED2, ORMDL2, MKRN2, STOML2, CHID1, BANF1, CDK4, SNRPA, CLPTM1, ALG6, NOMO2, DLD, CTSA, NENF, UBE2J2, NUCB1, SCAMP3, ARCN1, EIF3B, SLC25A1, PGRMC1, WDR6, AP3M1, CAD, ETF1, ASNS, TIMMDC1, MRPL37, EBNA1BP2, PWP2, NUP188, ARL1, SNX5, COX18, UPF1, PDCD5, LMNB2, LACTB, ETFA, CLPTM1L, CPVL, TXNDC5, CD63, ESYT2, PLS3, SLC5A6, SLC25A24, TTLL12, NR3C1, LMNA, MSMO1, UTP6, XPO7, TFCP2, GMPS, NUDT1, TMEM109, AGPAT1, TMEM160, CCDC124, SNRPB, DGKE, HSPA1B, RAB24, BCCIP, LMF2, TMX4, NOC2L, NOP58, NDUFS2, EIF4G2, COPS2, MARCHF5, NANS, PLIN2, RBM12B, POLD1, NDUFA9, HAUS5, DPM3, BET1, CTNNB1, SRPRB, DYNC1H1, ADH5, RPL36, UQCRC2, RPL5, STXBP3, YWHAB, CKB, IARS2, DCUN1D1, YIPF3, TMEM208, MCM5, IGF2BP2, SMC1A, SLC12A2, SSBP1, NUP153, SERINC1, SRM, TOMM40, COPB1, APRT, GPS1, RAB5C, ADSS2, SRPK1, PRAF2, STX12, EMC1, FANCD2, BOD1, ACLY, USP5, MRPS5, MARCKSL1, PIGQ, MT-ND5, MRPL16, LTV1, HPRT1, EIF3A, HSP90AA1, SHCBP1, CFDP1, GET4, EIF2S1, FUS, RPL21, CBX3, PTGES3, TNPO1, PSMD6, CYP20A1, RPS27, PSMA7, APOBEC3C, TIMM44, ADAR, SRP72, GHITM, CBR1, MCMBP, NPC2, NIFK, PELP1, SYVN1, GCSH, TXLNA, TSPYL1, WLS, SERPINH1, RAB7A, CEBPZOS, SLC35A4, TPP1, SLC25A12, NPTN, GPAA1, TIMM10B, SPCS1, TMEM97, RANBP2, IDI1, PTBP2, YME1L1, AIP, IDH3B, SRRM1, MRPL46, NPEPPS, HDLBP, GANAB, MAVS, LAS1L, SRRM2, MRPS31, FUCA2, VDAC3, ELMOD2, BAG6, CYB5R3, FERMT2, HNRNPU, SUGP2, COQ8A, HSPE1, ENOPH1, CDC5L, RPS10, ALB, GSTM3, LARS2, PMPCB, TOR1AIP2, LSS, COQ3, DNM2, PTDSS1, LDAH, ATP6AP1, NT5C2, ICMT, NCAPH, FXR1, PGK1, PNPLA2, SCFD1, AASDHPPT, DHX30, DUT, PECR, TRABD, EIF2B1, LAP3, UBA1, UQCRQ, NUP210, BPNT1, SMARCE1, VKORC1L1, SUCLG1, ODR4, SOD2, SCAMP4, UBQLN1, UBQLN4, VCL, TMEM41B, MFN2, UBXN6, CHCHD3, RPL23A, TOP1, EIF5A, GBA1, AHSA1, BSG, NOL10, CRYZ, ACTR1A, CFAP36, SLK, CPT2, OS9, MRPL47, CALR, GOLT1B, TMBIM6, ABCF1, MOB1B, TASOR, NDUFB11, COPB2, TSLIG3A, PUM3, BLVRA, DNAJC25, NUP160, PTBP1, DECR1, SF3B3, HSPA9, YBX3, KPNB1, EIF3H, CDC23, PLAA, COX5A, MGARP, TBCE, PIGK, SDF4, NAXE, IBA57, MT-ND1, UBAP2L, ALDH3A2, MDN1, PANK4, PRXL2A, TMT1B, PRDX3, STX10, H1-4, SRP14, SIGMAR1, EDC4, SEC23A, SHMT2, RTCB, TUBA1C, LARP1, GNAI3, RPL37, DHFR, CDC27, MTCH1, UBE2Q1, SAFB2, LPCAT2, SRSF7, VKORC1, CLN5, TPM4, PTGR2, TMEM209, DDX3X, PYCR2, RBBP7, NRM, ZCCHC3, PSAT1, EMC4, TSPO, KDSR, MDH2, C11orf98, CYB5R1, TTYH3, CPOX, NME1-NME2, ACAT1, SPCS2, FIS1, QARS1, SLC30A5, PI4K2A, EWSR1, ACTL6A, DSP, ATIC, RNF14, TIMM9, BCAP31, CLPP, PBK, RDX, NDUFB10, BCHE, TPT1, TIMM17A, TIMM10, RAB10, NAP1L4, SCARB1, NAA10, DPH7, MPI, ATP5IF1, EXOSC10, ADPGK, ACO2, CYFIP1, NT5C3A, PPID, SKP1, PRKDC, SF3B2, KLC1, PSMB7, GRHPR, BYSL, RPL6, TMUB1, TMEM9, NCSTN, NDUFB6, CAND1, TSFM, FLNA, EIF4E, VPS26A, RPL23, SEC62, MCCC2, MSH6, SNU13, LARS1, GGCX, NKRF, AFG3L2, SF3B5, NCEH1, SAE1, NSUN2, CANT1, RPL12, MAU2, NDUFAF4, SPTLC1, CDC37, SLC6A15, FANCI, YIF1A, NUP54, U2SURP, NDC1, LEMD2, TRIM28, CCT3, APOB, ITM2B, PARL, OXA1L, SEC31A, CDC50A, STK4, TMED5, SQLE, GET3, PSMC1, SDHD, ARL2BP, PGAM5, TCOF1, PSME3, NCKAP1, PRKAG1, EIF4B, C18orf32, GLUD1, RRM1, RCL1, NMD3, PRDX5, ECE1, EPB41L2, SLC35F6, BOP1, NDUFB1, CCAR2, HBS1L, SYNJ2BP-COX16, COXFA4, RPS23, ACP2, MRPL45, UCHL3, COA1, MOGS, NFU1, TMPO, GOSR2, GPX8, CLPX, PEDS1-UBE2V1, PFDN5, POLR1A, PARK7, DNAJA1, WDR12, TMEM201, ATP13A1, PRPF19, HGH1, PLD3, MSH2, GOSR1, ECI1, SNX6, CORO1C, H1-2, SMC2, TMEM126A, TLCD1, ACAT2, PAIP1, GSR, PRDX2, RTN4IP1, COPS6, MTHFD1, NDUFAF2, FAF2, ATP1B3, CLCC1, TMEM33, EXO1, CRK, ATP2C1, ATP6AP2, HNRNPA2B1, NOLC1, LONP1, P4HA1, DDX52, RBM4, TTC1, VARS1, UCHL1, GNL3, HNRNPH3, EDC3, STIM1, FUNDC2, MOB4, LMAN1, HDGF, PA2G4, CLINT1, EXOSC7, SEC63, PPM1G, RPS11, PRELID3B, AP1M1, PFDN2, CTPS1, RUSF1, TUBB2B, DNAJA2, BRAT1, DHX36, TMEM70, PSMB1, TMEM65, AGPS, UBA6, ATP6V0A2, FAM241A, KPNA4, AHCY, DDX46, SEC11C, GPD2, ATP5F1B, ARF4, UQCC6, COQ5, UAP1, YTHDC1, NOL11, RUVBL1, MAGED1, MRPS30, PBDC1, ERLIN2, CDIPT, PAICS, SMN1, HSPA4, TMED9, DDT, USP48, XRCC6, RAB9A, RFC2, GTPBP4, PSMA5, PSMB4, SLC44A1, UXT, DDX56, VBP1, TMED10, RER1, RBM25, ALG10, MYH10, ADIPOR1, CKAP5, PSMC4, MTHFR, TAP2, PSMD7, IRS4, FAR2, FLII, ARIH1, RPL7, CA2, STMN1, POMK, TARDBP, CPSF7, ARPC3, NUP93, SCO1, RAB2A, EIF4H, UNC119, LRRC1, RPL18A, ISOC1, RBM5, TRIP6, SNX4, SRPRA, RAB13, TMED2, RPS12, ARHGDIA, TRMT10C, PHGDH, ATP5PO, HS2ST1, IKBIP, COX14, SUPT16H, UQCR10, SOD1, ATP5MJ, WDR77, RPS5, RPL29, DUSP9, APOL2, PCCA, RDH13, ARMC6, FDPS, FHL1, EMD, RANBP1, PRCC, PLBD2, TRAM1, MRPL44, RPS19, GTPBP3, CANX, GRAMD1A, CDKN2A, PYCR1, EMC2, TMEM41A, PABPN1, XPO1, MT-ND4, SLC39A14, RPL32, SACM1L, TXNL1, CSE1L, ELOVL5, SYNGR2, KDELR1, GDPD1, LEMD3, SPTBN1, DRG2, NPM1, HIKESHI, STIP1, P3H4, EEF1A1, IPO9, ATP2A2, AIFM1, LETMD1, DNAJC11, MRPL38, PSMB2, VRK2, GNB1, TUBB4A, ATP1A1, AP2B1, RPL10A, TMEM11, GALNT1, HNRNPAB, DPAGT1, PDHB, CLPB, NDUFS1, JAGN1, TUFM, MT-CO3, NUP50, NASP, KIF5B, POLR2E, MIPEP, CS, CLTC, TRAP1, DCTN2, UBE2L3, SLC25A3, TXN, NDUFS8, UBAC2, YWHAG, SLC61A1, DDX41, HSP90B1, CD47, DNAJC8, GK, GEMIN5, ACOT9, PEX11B, MTA2, SLC25A6, SLC41A3, SLC25A15, ATL3, PFKL, COQ6, SCAMP1, SEPTIN2, RAN, PSMA1, HNRNPL, CERS2, PRKAR2A, MRPL55, ALDH9A1, P4HB, IARS1, REEP4, IK, CSDE1, SCAMP2, MSI2, DOLPP1, SLC25A32, PCNA, FUBP1, MRPS18B, RMDN1, U2AF2, MPST, VDAC1, NUP155, ATG9A, MIEF1, NT5C3B, VDAC2, MRPS10, CDC40, MBLAC2, OTUB1, ABHD12, XPOT, SEC13, CISD2, CLUH, ERGIC3, SLC25A10, ACTR3, SKIC3, PPIA, SEPTIN11, CYBA, G3BP1, DPY19L3, SPTLC2, STX5, CALM3, PHB2, AURKB, OSBPL8, NOL9, PBRM1, SOAT1, MSTO1, GDI2, ERP29, TARS2, RRP9, RPS4X, SLC25A22, UQCRFS1, NELFCD, LAMTOR1, HNRNPF, NOC4L, NDUFB9, OSBP, ALG14, TMEM87A, RCC2, GCAT, CDK1, RCC1, ECHS1, UBE2S, ACOT7, HEATR3, HNRNPH1, PRPS1, STX18, CSNK1A1, PABPC1, AAAS, HNRNPM, PSIP1, VMA12, DCTN4, ALG9, ASH2L, ATP6V0D1, FADS2, MAPK1, ANXA6, HAUS7, ATP6V1G1, MMS19, NXN, MPV17L2, U2AF1, NDUFV2, IMMT, SLC29A1, ACP6, FTSJ3, DHRS7B, UBE2I, KTN1, TOR1A, DHCR7, THRAP3, FAM114A2, IDH2, AMOT, IPO8, ABCB7, RAE1, SNRNP70, NAA50, DDX49, PNPT1, C1QBP, SPART, NOP56, SF3A3, TNPO3, BCLAF1, GOLM1, PFKM, NAA40, LCLAT1, RTN2, PSMC2, RPL35, SMC4, CAMK1, NUP85, GFPT1, C6orf89, STARD7, GSTP1, NAA25, INTS14, CCT2, TSG101, MT-ND2, ACSL4, METAP2, ABHD16A, BUB3, SEC61A1, OSTC, MICOS13, DEGS1, RO60, RPS9, ILK, EPRS1, HAUS3, ARL2, SPC25, CHORDC1, ANP32B, FASN, RHOT2, BNIP1, FMR1, ACSL1, ACTN4, CHD4, HNRNPUL2, UGCG, NDUFA13, BCAP29, ADSL, SLC39A10, ERO1A, RFC5, MBOAT7, RPL24, HK2, RPS8, MMGT1, GDE1, GOT2, OMA1, CERS5, APMAP, MAP4K4, TOMM20, MTDH, NUDT21, DPM1, ATP5PB, CAPZA1, PFN1, CCT4, PSMD14, RAB1B, CSTF3, NOP14, FAM120A, GDAP1, HMGB3, DNM1L, CORO7-PAM16, TTC19, EIF4A1, CYB5B, TIMM13, RRBP1, MIA2, HADHB, TFRC, SAFB, ARFGAP1, CYCS, RAVER1, DCAF7, PPP6C, RNF121, THOC6, HMGN2, TPD52L2, DCAKD, PRPF3, DBN1, TSPAN3, ALDOA, YWHAH, AP1B1, MORF4L1, WDR75, SND1, TXLNG, DDB1, SLC38A1, RALA, GRWD1, ANAPC7, ELAC2, SLC39A7, PXMP2, LAMP1, DNAJB11, RETSAT, SLC1A3, PGD, SCP2, ACBD3, BCAS2, TMEM259, RANBP6, CTSC, HSD17B10, MCTS1, GEMIN4, MTR, GRB2, RPL34, PRDX4, TMLHE, ALG1, ERP44, FKBP8, TNPO2, AK6, RPS6KA3, PPA1, RFC4, MKI67, NUP133, HSDL2, ANKLE2, PDS5A, RBMXL1, TMX1, NDUFAF1, CCDC47, SARS1, DHX15, HSPH1, RPS7, NDUFB3, MRTO4, TAMM41, SNX27, CLN6, PPP5C, ATP5F1C, ENDOD1, EMC7, GDI1, PDE12, XPO5, GSTO1, PSMA6, RPSA, DHPS, ARPC4, DEK, ZFR, ESD, TAGLN2, PRDX1, TMEM161A, HINT1, ARV1, RPS25, LMAN2, VIM, SUGP1, HSPA4L, SCARB2, M6PR, EMG1, SSR1, PSMD12, ZC3HAV1, ANP32E, MRPL10, DNMT1, UBE2N, FLOT1, ERH, TMED3, MBOAT2, MTARC1, COX7A2L, PHF6, DYNLL1, GAA, WDR18, SET, WDR3, HADH, UQCC2, PAFAH1B2, PMPCA, TOR3A, EIF3G, NPC1, TSN, ABCD1, SLC25A11, CNBP, MPC2, FARSB, UCHL5, TMTC3, EIF3K, PSMD11, CERT1, MRPS27, ALDH1L2, PACSIN2, ATXN10, CYBC1, C8orf33, NDUFAB1, SSNA1, PEX13, SYNCRIP, THOC1, USP47, PDHA1, TSPAN6, DNAJC19, RPP30, PSMG1, QSOX2, SDR39U1, DDX19A, HSPA8, RBM14, YWHAE, OAT, CKAP4, IDH3G, XRCC5, BPNT2, EIF3E, UBQLN2, EPHX1, RAB32, FDFT1, MRPL24, DHCR24, SERAC1, PCK2, RPS3A, TM9SF2, TMEM205, ZC3H15, REEP5, EIF4G1, DNAJC13, CUTA, GPHRB, MYBBP1A, CAP1, PTPN1, MCM6, FKBP5, RPL3, RPL28, HNRNPR, HACD3, RPL35A, TPX2, PTRH2, VPS51, SSB, VSNL1, ENO1, GPR180, CUL4B, NUCB2, AASS, OPA1, VPS35, LGMN, HNRNPDL, FKBP4, NNT, HMGB1, MT-ATP6, RAB21, TALDO1, POLDIP2, LDAF1, PPP1R8, WDR41, NARS1, PKM, FOXRED1, NUP35, PSMC6, TIMCC, PITPNB, RRP1B, FASTKD4, MGST1, LPCAT1, NT5DC2, SEC22B, MRPS7, PSMB5, MFN1, DNAJB1, ARF5, THOP1, MAN1A1, WASHC4, RBM28, PLD6, GLG1, DDX39B, L2HGDH, RPL14, TIMM21, PPP2R1A, MCM4, MT-CO1, ACACA, SYNGR1, TPR, ZNF813, GLRX3, FKBP3, SLC25A19, VPS29, PTDSS2, PLRG1, PDIA4, CNOT1, GLYR1, RAB4A, PSMD3, CRTAP, DNAJC1, CAPN1, EEF1B2, YWHAZ, POLE3, ADD1, RPS27A, RIF1, AIMP1, NRAS, COQ8B, XRN2, G3BP2, DYNC1LI1, CACYBP, CHST12, H4C1, DNAJC3, GTPBP8, RNH1, GRSF1, SLC35B2, EIF3M, NOP2, EIF2B2, SGTA, ABCB10, SAR1A, ERGIC1, ASAH1, TRMT112, DKC1, HAUS4, BUD31, TM9SF3, PPP2CA, GARS1, SFXN4, NCAPD2, NUDT9, MRPL12, TEX264, UFL1, ATG3, EXD2, CDS2, MIA3, RPL4, MAP3K20, EBP, ANXA5, ABCE1, SRSF10, IFI30, GLRX5, SIRT2, GBF1, MTX2, LTA4H, SMARCC1, MGST3, MGST2, ATP2B1, FTSJ1, BLMH, RHOT1, GOLPH3, COPA, FAF1, STUB1, HPCAL1, AKR1B1, ALDH1B1, MXRA7, CCDC97, FUBP3, CELF1, PDCL3, AGPAT5, CCT6A, SLC33A1, SERBP1, ITCH, ANXA7, DNAJC2, IPO4, RCN2, RTN1, RNF167, KHDRBS1, PM20D2, VAPB, RPS20, MYL12B, RPL17, PSMD13, PDCD6, ARMC10, RSL1D1, VAMP3, WDR43, RPS6KA1, DIABLO, TCEAL4, YARS1, DERL1, YWHAQ, PRKAR1A, PIGT, PRKACA, RTN4, TCP1, RPA1, COMT, DHRS7, DHX29, ILF3, ALDH2, TECR, RHBDD2, TBL2, DLAT, SCO2, MOV10, CPT1A, USP9Y, SLC25A21, SLC30A9, AMPD2, IDH3A, HSPA5, PAPSS1, UMPS, LIN7A, HNRNPD, GALNT2, SLC35E1, SURF4, DHDDS, ZNF326, HELLS, PITRM1, HDHD5, SFPQ, SLC25A5, RPS14, CYP51A1, PDP2, SF3A1, NOP16, ALG5, RMND1, GTF2I, RAB5A, SRSF9, PC, NUP88, SDHB, DDX5, HARS1, CPNE3, ITM2C, HACL1, PRMT3, PAK2, BCS1L, EFTUD2, ATAD3A, CPSF6, CHST14, EIF5B, ST13, PCYOX1, CDK5RAP3, RACK1, SORD, NLN, NACA, GLB1, SMIM15, PIN4, NCLN, DIS3, DMAC2, KPNA2, SDHA, DESI2, COLGALT1, PCID2, EEF2, CCDC51, CLN3, PPAT, LDHA, NAGLU, GAPDH, ATP6V1B2, FADS1, KPNA1, CTTN, DNAJC5, SRSF5, TUBA1B, H3-4, IGF2BP3, GART, ERG28, DAD1, BRI3BP, LRRC59, PEX19, TIPRL, H1-10, RPN1, DAGLB, CPD, NSD2, MAN1A2, BAX, CD9, FARSA, CTNNA1, QNG1, TIMM50, NUDC, NDUFC2, DDX6, MOSPD2, KIFBP, NDUFA11, AKAP8L, CYB5A, FSCN1, NDUFV1, SSR3, SUN2, NLRX1, CDK2, TOMM22, TOP2A, SMPD4, SLC16A1, PEX14, TMED7-TICAM2, DDX1, AK2, DDX27, RAB22A, ITGB1, UFD1, CRNKL1, PRPF40A, NDUFB5, RAB35, PRMT1, ATAD1, HNRNPLL, BAIAP2, COPE, CHERP, YBX1, MCCC1, MSI1, FAR1, HNRNPH2, ALG8, BAZ1B, RPL36A, ME2, VPS18, PSMA2, ST7, CLGN, HNRNPC, HSD17B11, PSME2, CHCHD2, NUP107, SRP9, DCPH1, KHSRP, PFAS, ETFB, CD81, EPHX4, RAC1, ATP5MG, TMED1, RABEPK, DIAPH1, YKT6, MRPL3
Column: SC-015-D4SC04238G-s003.xlsx-R-probes-Unnamed_1

Paper: PMC11372447 (part 1 of 2)
